Source: Rummagene, which extracts columns of genes from supplementary tables. Genes are given as human symbols even where the study used another organism, and not in the table's order.

Genes (10): TEK, FASLG, CCL23, CXCL11, ARG1, CCL3, CCL4, CASP8, HGF, MMP7
Column: 41698_2025_1019_MOESM1_ESM.pdf-0-Unnamed_0

Genes (9): CCL23, CXCL11, FASLG, CCL3, HGF, CASP8, TEK, CCL4, ARG1
Column: 41698_2025_1019_MOESM1_ESM.pdf-1-Functional_classification

Paper: PMC12263894
